Paper: PMC7732438
Gene lists read by software from the paper's tables and supplementary files (Rummagene). Names were converted to human gene symbols, whatever the organism studied; row order is not kept.

Column: Table_1.xls-Table_2-Unnamed_0
Caption: Click here for additional data file
Genes (2123): A1CF, A2M, AADAC, AAK1, AARD, ABCA13, ABCA3, ABCC1, ABCC11, ABCC3, ABCC4, ABCC6, ABCG5, ABHD14A, ABLIM1, ACAA1, ACAD11, ACADL, ACER2, ACMSD, ACOT1, ACOT11, ACOT12, ACP3, ACP6, ACSL5, ACSM2A, ACSM2B, ACSM5, ACTA1, ACTG2, ACTL6A, ADAM12, ADAMTS4, ADAP1, ADCY2, ADCYAP1R1, ADGRA1, ADGRB3, ADGRF5, ADGRL4, ADH1A, ADH4, ADH7, ADI1, ADIPOQ, ADIRF, ADM, ADRB1, ADRB2, AFAP1L2, AFF1, AFF3, AFM, AGAP4, AGAP5, AGER, AGMAT, AGO3, AGR2, AGR3, AGT, AGXT, AGXT2, AHCYL2, AHSG, AIF1L, AIFM3, AK1, AKAP19, AKAP6, AKR1C4, AKR7A3, ALB, ALDH1A1, ALDH1A3, ALDH3A1, ALDH3B1, ALDH3B2, ALDH8A1, ALDOB, ALG3, ALPK2, ALPL, ALS2CL, AMACR, AMBP, AMER2, AMN, AMY1A, ANG, ANGPT2, ANGPTL3, ANGPTL4, ANK2, ANKRD12, ANKRD30A, ANKRD30B, ANKRD40CL, ANKRD9, ANKS4B, ANKS6, ANO1, ANO7, ANTXR2, ANXA10, ANXA11, ANXA13, ANXA4, ANXA6, ANXA8, ANXA8L1, AP1M2, APBA2, APBB1, APBB2, APC2, APCS, APLN, APLP1, APLP2, APOA1, APOA2, APOA5, APOB, APOC2, APOC3, APOC4, APOE, APOF, APOH, APOLD1, AQP3, AQP4, AR, ARG1, ARG2, ARHGAP15, ARHGAP23, ARHGAP24, ARHGAP6, ARHGEF26, ARHGEF33, ARHGEF37, ARHGEF6, ARL14, ARL4D, ARMCX2, ARMCX3, ARMCX6, ARNT2, ARPC3, ARRB1, ARRDC5, ARSG, ARSL, ASB13, ASCL2, ASF1B, ASGR1, ASGR2, ASIC1, ASIC4, ASPA, ASRGL1, ASTN1, ASTN2, ATAT1, ATCAY, ATG16L2, ATOH8, ATP10B, ATP11A, ATP13A4, ATP1A2, ATP1A4, ATP1B2, ATP1B3, ATP6V0A1, ATP6V0C, ATP6V1B1, ATP6V1C2, ATP6V1G2, ATRX, ATXN7L1, AURKA, AURKB, AZGP1, B3GAT1, B3GNT3, B3GNT5, B3GNT6, B3GNT7, B9D1, BAALC, BAAT, BAIAP2L2, BARX1, BAZ1A, BBOX1, BBS2, BCAM, BCAN, BCAR1, BCAS4, BCAT2, BCL2, BCL2L14, BCL2L15, BCL6B, BDH1, BDH2, BDKRB2, BEND4, BEX2, BHLHE41, BHMT, BHMT2, BICD2, BICDL1, BICRA, BIN1, BIN2, BIRC5, BMP2, BMP3, BMP7, BNC1, BNIP3L, BNIP5, BPIFA1, BPIFB1, BRI3BP, BRME1, BSPRY, BTK, C11orf21, C12orf75, C12orf76, C16orf54, C16orf89, C19orf33, C1orf116, C1orf198, C2orf72, C2orf80, C4A, C4BPA, C4BPB, C5, C6, C6orf132, C7, C8A, C8B, C8G, C9orf152, CA12, CA9, CAB39L, CABLES1, CACNB3, CACNG7, CADM2, CADM4, CADPS2, CALML3, CALML4, CALML5, CAMK1, CAMK2B, CAMK2N1, CAMKK2, CANT1, CAPN13, CAPN5, CAPN8, CAPNS2, CAPS, CARD11, CARD8, CARNS1, CASR, CAV2, CBLC, CCDC102B, CCDC198, CCDC88A, CCL15, CCL18, CCL24, CCN1, CCNA1, CCNA2, CCNB1, CCNB2, CCNI2, CD244, CD248, CD34, CD46, CD55, CDC20, CDC26, CDC42EP5, CDC45, CDC50B, CDCA2, CDCA3, CDCA7, CDH13, CDH16, CDH17, CDH20, CDH3, CDH5, CDH6, CDHR1, CDHR2, CDHR5, CDIP1, CDK1, CDK18, CDKL2, CDKN2A, CDR2L, CDX1, CDX2, CEACAM5, CEACAM6, CEBPB, CELA3A, CELF2, CELSR2, CEND1, CENPA, CENPK, CENPW, CEP15, CERK, CERS2, CERS3, CES1, CFAP221, CFAP90, CFHR1, CFHR2, CFHR3, CFHR4, CFHR5, CFI, CGN, CHAD, CHI3L2, CHIA, CHRAC1, CHRM1, CHRM3, CHRNA2, CIDEB, CILP, CIMAP3, CITED1, CITED2, CITED4, CKLF, CKS1B, CLASP2, CLCA1, CLCA2, CLDN1, CLDN18, CLDN2, CLDN3, CLDN4, CLDN8, CLEC18A, CLEC18B, CLEC18C, CLEC1A, CLIC2, CLIC3, CLIP2, CLIP3, CLK2, CLRN3, CLSTN2, CLTB, CLTRN, CMC1, CMTM5, CNDP2, CNFN, CNIH4, CNKSR1, CNN1, CNN3, CNTRL, COBL, COL10A1, COL11A1, COL17A1, COL1A1, COL23A1, COL4A1, COL5A2, COL5A3, COL7A1, COLGALT2, CORO2B, COX4I2, COX6C, COXFA4L2, COXFA4L3, CP, CPB1, CPB2, CPLX3, CPN1, CPN2, CPNE4, CPQ, CPXM2, CRABP2, CRB1, CRB2, CREB3L3, CREB3L4, CREBL2, CRIP2, CRIPTO, CRISPLD1, CRMP1, CROT, CRP, CRYAB, CRYBG2, CRYGN, CRYL1, CRYZ, CSGALNACT1, CSPG4, CSPG5, CSTA, CTAGE6, CTBP2, CTCFL, CTNNA2, CTNNAL1, CTNND2, CTRB1, CTRB2, CTSB, CTSC, CTSE, CTTN, CTU1, CTXN1, CUBN, CUX2, CX3CL1, CXCL1, CXCL17, CXCL3, CXCL8, CYB5A, CYP2B6, CYP2C18, CYP2C8, CYP2C9, CYP2D6, CYP2J2, CYP2S1, CYP3A5, CYP4B1, CYP4F12, CYP4Z1, CYRIA, CYS1, CYSTM1, DAAM2, DAB2, DAP3, DAPK2, DAPL1, DCAF10, DCLK2, DCLRE1C, DCPH1, DCUN1D1, DDAH1, DDC, DDX19B, DDX24, DDX3Y, DEFB1, DEFB103B, DEMA1, DENND3, DEPP1, DES, DGKA, DHCR24, DHRS2, DHRS4, DHRS4L2, DHRS7, DIO2, DIPK1B, DIPK1C, DIPK2B, DKK3, DLG3, DLL4, DLX5, DLX6, DMBT1, DMGDH, DMXL1, DNAAF3, DNAJB13, DNAJB2, DNAJC12, DNAJC9, DNER, DNPEP, DOCK2, DOCK3, DOK4, DOK5, DONSON, DPEP1, DPP4, DPP6, DPT, DPYS, DRAM1, DRC11, DSC3, DSCAM, DSE, DSG1, DSG3, DSP, DTNA, DUOX1, DUOX2, DUOXA1, DUOXA2, DUSP26, DUSP7, DVL3, DYNC1H1, DYNC1I2, DYNC2I2, DYSF, EBP, ECRG4, ECSCR, EDARADD, EDEM2, EDNRB, EEF1A1, EEF1B2, EEF1G, EEIG2, EFHD1, EFHD2, EFNA2, EFNB1, EFS, EGFL6, EGLN3, EHHADH, EIF1AY, EIF4EBP1, EIF5AL1, ELAPOR1, ELAVL3, ELF3, ELK4, ELOVL5, ELP2, EMB, EMP2, EMX2, EN1, ENPEP, ENPP1, ENPP3, ENTREP1, EPB41L1, EPCAM, EPHA2, EPHB2, EPHB6, EPHX3, EPN3, EPS8, EPS8L3, ERBB2, ERBB3, ERG, ERGIC1, ERN2, ESAM, ESM1, ESR1, ESRP1, ETS1, ETS2, EVA1A, EVA1B, EVI2B, EVI5L, EVL, EVPL, EXO1, EXOC3L2, EYA2, F10, F11, F12, F13B, F2, F2RL2, F7, F8, F8A1, F9, FA2H, FAAH, FABP1, FABP5, FABP7, FAHD2B, FAIM2, FAM107B, FAM131B, FAM135A, FAM13A, FAM13C, FAM149A, FAM167B, FAM171A1, FAM171A2, FAM171B, FAM174B, FAM181A, FAM181B, FAM219A, FAM222B, FAM234B, FAM241A, FAM25A, FAM3D, FAM78A, FANCL, FAR2, FASN, FAT1, FAT2, FBXL5, FBXO17, FBXO25, FBXO27, FCN3, FCRLB, FERMT1, FEV, FEZ1, FGA, FGB, FGD3, FGF18, FGFBP1, FGFR4, FGG, FGL1, FHL5, FLI1, FLT1, FLT3, FLT4, FMN2, FMO2, FMO3, FMO5, FNDC1, FOLH1, FOLR1, FOXA1, FOXA2, FOXA3, FOXC2, FOXE1, FOXF1, FOXJ1, FOXM1, FOXP4, FOXQ1, FRMD3, FRMD6, FSCN1, FSIP1, FUT2, FUT4, FXYD2, FXYD3, FYN, FZD4, FZD5, G6PC1, G6PC2, GAB2, GAB3, GABRB2, GABRD, GABRP, GAL3ST1, GAL3ST3, GALNT11, GALNT12, GALNT14, GALNT6, GAP43, GARIN2, GASK1B, GATA2, GATA3, GATA4, GATA6, GBA3, GBP6, GC, GCG, GCNT2, GCNT3, GCSH, GDA, GDAP1L1, GDF1, GDI1, GFAP, GFRA1, GFRA2, GGPS1, GGTLC1, GIMAP4, GIMAP8, GIPC1, GIPC2, GIT2, GJA4, GJA5, GJB1, GJB2, GJB3, GJB4, GJB5, GJB6, GJC3, GKN2, GLB1L2, GLI3, GLIS2, GLTP, GLUD2, GLYAT, GLYATL1, GMDS, GMPR, GNA11, GNA15, GNAO1, GNG11, GNG12, GNL3L, GNMT, GOLGA7B, GOLT1A, GP2, GPA33, GPC1, GPHRB, GPM6A, GPM6B, GPN1, GPNMB, GPR158, GPR15LG, GPR17, GPR27, GPR35, GPR37L1, GPR39, GPR4, GPR87, GPRC5B, GPSM2, GPX2, GPX3, GPX7, GRB7, GREB1, GREM1, GRHL2, GRHL3, GRIA3, GRIA4, GRID1, GRINA, GRK5, GSDMC, GSTP1, GUCA2A, GUCY2C, H1-4, H2AC20, H2AJ, H3-5, H4C12, H4C3, HAAO, HAND2, HAO1, HAS3, HAVCR1, HCAR2, HCAR3, HEPACAM, HEPH, HEPHL1, HEPN1, HES1, HES6, HEY1, HGD, HHATL, HHEX, HHLA2, HID1, HILPDA, HIRA, HJV, HKDC1, HMBOX1, HMGA1, HMGA2, HMOX1, HNF1A, HNF1B, HNF4A, HNF4G, HNMT, HNRNPA1L2, HNRNPA3, HOGA1, HOMER2, HOOK3, HOPX, HOXA10, HOXA11, HOXA13, HOXA9, HOXB13, HOXB2, HOXB5, HOXB6, HOXB7, HOXB9, HOXC13, HOXC4, HOXC6, HOXC8, HOXC9, HOXD10, HOXD11, HOXD4, HOXD8, HP, HPCAL1, HPGD, HPN, HPX, HR, HRG, HS3ST1, HS6ST2, HSD17B11, HSD17B2, HSD17B6, HSFX1, HSPB2, HSPB8, ICA1, ICAM1, ICAM4, ID1, ID2, IFT122, IGF2BP2, IGF2BP3, IGFBP2, IGFBP3, IGIP, IGSF1, IGSF11, IGSF9, IHH, IKZF1, IL17D, IL20RB, IL22RA1, IL36G, IL36RN, IL6R, IMPA2, INAVA, INHBB, INKA1, INPP5D, INPP5J, INPP5K, INS, INSL5, INSR, IQCK, IRAK1, IRF2BPL, IRF6, IRX1, IRX2, IRX3, IRX5, ISCA2, ISCU, ISL1, ISX, ITGA3, ITGA6, ITGB8, ITGBL1, ITIH1, ITIH2, ITIH3, ITIH4, ITM2B, IVD, IVL, IYD, JADE1, JAG1, JCAD, JPH4, JUP, KBTBD11, KCNAB2, KCNE3, KCNE4, KCNH3, KCNIP1, KCNJ10, KCNJ15, KCNJ16, KCNJ9, KCNK15, KCNK16, KCNN2, KCNS1, KCNS3, KCTD1, KCTD3, KDF1, KDM5D, KDR, KHK, KIAA0040, KIF1B, KIF3A, KIF5A, KIF5C, KL, KLF15, KLF2, KLF5, KLHL11, KLHL14, KLK1, KLK15, KLK2, KLK3, KLK4, KLK5, KLK6, KLK7, KLK8, KLK9, KLKB1, KMT2A, KNG1, KPNA2, KRABD3, KRT13, KRT14, KRT15, KRT16, KRT17, KRT18, KRT19, KRT20, KRT5, KRT6A, KRT6B, KRT6C, KRT7, KRT8, KRTDAP, KSR1, LAD1, LAMC2, LAPTM4B, LBP, LCE3A, LCE3D, LCE3E, LCN10, LCN12, LCN2, LCOR, LDB2, LDHA, LDLR, LDLRAD3, LDLRAD4, LDOC1, LEAP2, LECT2, LEFTY1, LGALS4, LGALS7, LGI4, LGR5, LGSN, LHFPL3, LHFPL4, LIMCH1, LIMS3, LINGO1, LIPG, LLGL2, LMAN1L, LMBRD1, LMCD1, LMO3, LMO7, LMX1B, LOC728392, LONRF2, LOX, LPAR3, LPAR5, LPCAT1, LPP, LRATD1, LRIG1, LRP1B, LRP4, LRRC15, LRRC19, LRRC2, LRRC4B, LRRC75A, LRRK2, LRRN2, LRRN4, LRRTM1, LRRTM3, LSAMP, LTA4H, LTB4R, LTB4R2, LTBR, LY6D, LY6G6D, LY6K, LYG1, LYL1, LYPD1, LYPD3, LYPD6B, LYPLA1, LYPLAL1, LYRM9, LZTS1, MAGED2, MAGEH1, MAGOH, MALL, MAOA, MAP1A, MAP2, MAP2K6, MAP3K7CL, MAP4, MAPK1IP1L, MAPK8IP1, MAPKAPK3, MAPT, MARCKSL1, MASP2, MAT1A, MB, MBIP, MBL2, MBOAT7, MBP, MCAM, MCM2, MCTP2, MECOM, MEIS1, MEP1A, MET, MFAP5, MFRP, MFSD2B, MGAT4C, MGP, MICALL1, MIEF2, MIS18BP1, MISP, MLC1, MLF1, MLPH, MMD2, MMP3, MOGAT3, MORF4L1, MPO, MPP7, MPZL2, MREG, MRNIP, MRO, MSLN, MSMB, MSX1, MSX2, MT3, MTARC1, MTHFD2, MTSS2, MTTP, MTURN, MTUS1, MTX1, MUC1, MUC12, MUC13, MUC15, MUC16, MUC17, MUC21, MUC4, MUCL1, MUCL3, MVB12B, MXI1, MXRA7, MYB, MYCL, MYCT1, MYH14, MYL1, MYL11, MYL2, MYL4, MYL6B, MYNN, MYO1A, MYO6, MYO7B, MYOM3, MYRF, NAAA, NACA2, NACAD, NALCN, NAP1L3, NAP1L4, NAPSA, NAT1, NAT8, NBPF14, NBPF15, NCAM1, NCAM2, NCAN, NCAPD3, NCKAP1, NCKAP1L, NCOR1, NDNF, NDRG1, NDRG2, NDRG4, NDUFS8, NEBL, NECAB3, NECTIN1, NECTIN4, NEDD4L, NET1, NETO2, NFATC3, NFE2, NFIB, NFIC, NHERF1, NID2, NINJ1, NINJ2, NIPAL4, NKAIN1, NKAIN4, NKX2-1, NKX2-3, NKX3-1, NLGN1, NLGN2, NLGN3, NLGN4Y, NOL3, NOTCH4, NOVA2, NOX1, NPAS3, NPC2, NPDC1, NPM1, NPNT, NPR1, NPY, NPY1R, NR0B2, NR1H4, NR1I2, NR1I3, NR2F6, NR3C1, NRARP, NRCAM, NRIP2, NRROS, NRSN1, NRXN1, NTRK2, NTRK3, NTSR2, NUAK2, NUDT11, NUMA1, NUPR1, NUSAP1, NVL, NWD1, NXNL2, NXPE1, NXPE4, NXPH1, NYAP1, OAT, OAZ3, OBP2B, OCLN, ODC1, OGDHL, OGFRL1, OIP5, OLFM2, OLFML2A, OLIG1, OLIG2, OMG, ONECUT2, OR51E1, OR51E2, ORC6, ORM1, ORM2, OSMR, OST4, OSTC, OTOS, OTUB1, OVOL1, OVOL2, P2RX1, P2RY1, P2RY8, P3H2, P4HA2, PABPC1L2B, PABPC3, PACS1, PADI2, PADI4, PAGE4, PAH, PAIP1, PAK6, PAQR6, PAQR8, PAQR9, PARM1, PARPBP, PARS2, PARVA, PARVG, PAX2, PAX8, PBX1, PBX3, PCBD1, PCDH12, PCDHGC3, PCIF1, PCLAF, PCNA, PCSK2, PCSK6, PCSK9, PDCD4, PDE1A, PDE4D, PDE5A, PDE8B, PDE9A, PDGFB, PDGFRL, PDIA5, PDK1, PDLIM3, PDLIM5, PDSS1, PDX1, PDZD4, PDZK1, PEA15, PEBP1, PEBP4, PECAM1, PEDS1-UBE2V1, PEF1, PERP, PEX11A, PFKP, PGAM4, PGAP4, PGC, PGF, PGLYRP2, PGLYRP3, PGR, PHC3, PHF1, PHGR1, PHKA2, PHYHIP, PHYHIPL, PI3, PIAS1, PIAS3, PID1, PIK3R3, PIK3R6, PIP, PIP4K2B, PIP5K1B, PITPNM1, PITX1, PKD2, PKP1, PKP2, PKP3, PLA2G12B, PLA2G2A, PLA2G2F, PLA2G4A, PLBD2, PLD3, PLEK2, PLEKHA6, PLEKHB1, PLEKHF2, PLEKHG6, PLEKHH1, PLEKHJ1, PLG, PLGLB2, PLIN2, PLK1, PLLP, PLOD2, PLP1, PLP2, PLPP1, PLPP2, PLPP3, PLS1, PLS3, PLVAP, PLXDC1, PMEPA1, PMM2, PMP2, PNLIP, PNMA1, PNMA2, PNO1, PNPLA7, PNRC1, POC1A, PODXL, POF1B, POGLUT3, PON1, PON2, PON3, POSTN, POTEE, POU2F1, POU3F2, POU3F3, POU3F4, POU5F1, POU6F1, PPARG, PPIA, PPIAL4A, PPIAL4C, PPIAL4D, PPIAL4G, PPIC, PPP1R14D, PPP1R1B, PPP2R2B, PPP3CA, PPY, PRAC1, PRAC2, PRAM1, PRAME, PRAP1, PRDX4, PRDX5, PREX1, PRICKLE3, PRIMA1, PRKAR2B, PRKCA, PRKCB, PRKCI, PRKD1, PRLR, PROC, PRODH2, PROM2, PRR15L, PRR5L, PRR7, PRSS22, PRSS23, PRSS3, PRUNE2, PSAT1, PSCA, PSD2, PSMC3IP, PSMC6, PSME3IP1, PTDSS1, PTGER3, PTGS1, PTHLH, PTK6, PTOV1, PTPN3, PTPRB, PTPRH, PTPRM, PTPRN2, PTPRS, PTPRZ1, PTTG1, PTTG2, PURA, PURG, PYCR1, QKI, RAB13, RAB17, RAB25, RAB27A, RAB30, RAB34, RAB36, RAB39B, RAB3B, RABEP1, RAD54L, RAMP2, RAMP3, RAPGEF3, RAPGEFL1, RASGRP2, RASIP1, RASSF1, RASSF4, RBM38, RBM47, RBP1, RBP4, RBP5, RBPJ, RDH11, REC8, REEP2, REEP5, REG1A, REG3A, REG4, RERG, REST, RETNLB, RETREG1, RFC4, RFLNB, RFPL2, RFTN2, RFX4, RGCC, RGL3, RGMA, RGN, RGPD4, RGPD5, RGS18, RGS5, RGS6, RHEB, RHEX, RHOBTB2, RHOD, RHOJ, RHOQ, RHOV, RHPN2, RIBC2, RIN3, RIPK4, RLN1, RNASE1, RND2, RND3, RNF112, RNF128, RNF186, RNF212, RNF24, RNF43, RNF5, ROBO4, ROM1, ROPN1, ROR1, RORC, ROS1, RPL12, RPL13A, RPL17, RPL18A, RPL21, RPL23A, RPL24, RPL27A, RPL36A, RPL39, RPL39L, RPL6, RPL7, RPL7A, RPL9, RPRD2, RPS10, RPS12, RPS18, RPS2, RPS27, RPS27A, RPS4Y1, RPS6KA2, RPS7, RPSA, RPSA2, RRP9, RSF1, RTL4, RTL5, RTN1, RTN4RL1, RTP5, RUBCNL, RWDD2A, RXRG, S100A1, S100A13, S100A14, S100A2, S100A5, S100A8, S100B, S100P, S1PR1, S1PR5, SACK1A, SACK1B, SACK1C, SACK1D, SACK1E, SACK1F, SACK1G, SALL1, SAPCD2, SATB2, SAYSD1, SBK1, SBSN, SCCPDH, SCD5, SCEL, SCG3, SCGB1A1, SCGB1D2, SCGB2A1, SCGB2A2, SCGB3A1, SCGB3A2, SCHIP1, SCNN1G, SCRG1, SCTR, SCUBE2, SCX, SDC1, SDC3, SDHC, SDR16C5, SDR9C7, SDSL, SEC22C, SEC62, SEMA3F, SEMA4G, SEMA5B, SERP2, SERPINA1, SERPINA10, SERPINA11, SERPINA3, SERPINA4, SERPINA5, SERPINA6, SERPINA7, SERPINB1, SERPINB13, SERPINB3, SERPINB5, SERPINC1, SERPIND1, SERPINF2, SERTAD4, SESN3, SFN, SFRP2, SFRP5, SFT2D2, SFTA2, SFTPA1, SFTPA2, SFTPB, SFTPC, SFTPD, SGCA, SGCB, SGPP2, SH2D3A, SH3BGRL, SH3BGRL2, SH3BP1, SHC4, SHE, SHISA4, SHISA7, SHROOM3, SIAH2, SIM2, SIMC1, SIRT2, SKA3, SKP2, SLC12A2, SLC12A8, SLC13A1, SLC14A1, SLC15A4, SLC16A12, SLC16A4, SLC16A6, SLC17A1, SLC17A2, SLC17A3, SLC17A5, SLC1A2, SLC1A3, SLC20A2, SLC22A11, SLC22A17, SLC22A2, SLC22A5, SLC22A9, SLC25A29, SLC25A36, SLC25A42, SLC26A3, SLC26A4, SLC26A7, SLC27A6, SLC28A1, SLC29A1, SLC2A2, SLC30A10, SLC30A4, SLC34A2, SLC35D4, SLC35F1, SLC37A4, SLC38A3, SLC39A5, SLC39A6, SLC3A1, SLC43A1, SLC44A3, SLC44A4, SLC45A3, SLC47A1, SLC48A1, SLC4A4, SLC4A5, SLC5A10, SLC5A12, SLC5A6, SLC6A1, SLC6A13, SLC6A14, SLC6A3, SLC6A8, SLCO1B1, SLCO1C1, SLCO4C1, SLURP1, SMAD6, SMARCD3, SMC1B, SMCO4, SMIM14, SMIM24, SMPDL3A, SMPDL3B, SNAP91, SNCG, SNN, SNRPA1, SNRPE, SNRPG, SNRPN, SNTB1, SNX1, SNX22, SNX31, SNX5, SNX7, SOD3, SORD, SOX10, SOX15, SOX17, SOX18, SOX2, SOX21, SOX7, SOX8, SOX9, SP2, SPAG4, SPAG7, SPARCL1, SPCS2, SPDEF, SPDYE2, SPDYE8, SPIN2A, SPIN2B, SPINK1, SPINT1, SPN, SPOCK1, SPON1, SPOPL, SPP1, SPP2, SPRR1A, SPRR1B, SPRR2A, SPRR2B, SPRR2D, SPRR2E, SPRR2G, SRARP, SRL, SRRM1, SRRM2, SSH3, SSR2, SST, ST13, ST3GAL5, ST6GAL2, ST6GALNAC1, ST6GALNAC2, ST8SIA4, STAM2, STAMBPL1, STARD10, STARD5, STC1, STC2, STEAP1, STEAP2, STEAP4, STK32A, STK33, STX12, STX18, STX1B, STXBP6, SULF2, SULT1C4, SULT2A1, SUMO2, SUSD3, SYCE2, SYCP2, SYNPO, SYT11, SYTL1, SYTL2, TACSTD2, TAF10, TAF3, TAGLN2, TANC2, TAOK3, TARP, TARS3, TATDN1, TBC1D3G, TBC1D3H, TBC1D9, TBCCD1, TBX2, TBX3, TBX4, TBX5, TC2N, TCEA2, TCEAL2, TCEAL3, TCEAL7, TCERG1L, TCF21, TCIM, TCP11, TCTN1, TEAD3, TEDC2, TEKT2, TENM2, TENT5B, TES, TESC, TF, TFAP2A, TFAP2B, TFAP2C, TFF1, TFF3, TFPI, TFR2, TG, TGFB3, TGM1, TGM4, THRA, THRSP, THSD4, THY1, TINAGL1, TJP3, TLCD3B, TLDC2, TLR3, TM4SF18, TM4SF4, TM4SF5, TM7SF2, TMA7, TMC5, TMEFF2, TMEM106A, TMEM115, TMEM125, TMEM132A, TMEM138, TMEM139, TMEM140, TMEM141, TMEM160, TMEM163, TMEM171, TMEM179B, TMEM192, TMEM204, TMEM243, TMEM25, TMEM268, TMEM37, TMEM40, TMEM45B, TMEM51, TMEM54, TMEM63C, TMEM79, TMEM91, TMEM92, TMEM9B, TMOD2, TMPRSS11D, TMPRSS13, TMPRSS2, TMPRSS4, TMPRSS6, TMSB15A, TMSB4Y, TMT1B, TNFAIP6, TNFRSF21, TNR, TNRC6B, TNS4, TOR4A, TOX3, TP53AIP1, TP63, TPD52, TPD52L1, TPO, TPX2, TRABD2A, TREM1, TRIL, TRIM15, TRIM29, TRIM31, TRIM36, TRIM8, TRIM9, TRIP13, TRPM4, TRPM8, TRPS1, TRPV6, TSHR, TSKU, TSPAN1, TSPAN13, TSPAN15, TSPAN3, TSPAN33, TSPAN6, TSPAN7, TSPAN8, TSPAN9, TSPYL5, TTC36, TTC38, TTC39A, TTC9B, TTR, TTYH1, TTYH2, TUBA1B, TUBA1C, TUBA4A, TUBB2A, TUBB8, TUSC3, UAP1, UBE2C, UBE2E2, UBE2NL, UBE2T, UCK2, UGT1A4, UGT1A9, UGT2A3, UGT2B10, UGT2B4, UGT2B7, UGT8, UNC5CL, UPB1, UPK1A, UPK1B, UPK2, UPK3A, UPK3B, USH1C, USP15, USP42, USP9Y, UTY, VAV3, VCAM1, VEGFA, VEGFC, VGLL1, VIL1, VILL, VIM, VIPR1, VPS25, VPS37D, VSIG2, VSNL1, VSTM2L, VSTM4, VTCN1, VTN, VWF, VXN, WAS, WASF3, WDFY2, WDR72, WDR86, WDR91, WFDC1, WFDC2, WFDC5, WHR1, WNT7A, WSCD1, WT1, WWC1, WWP1, XAGE1B, XBP1, XKRX, XXYLT1, ZBED2, ZBED3, ZBTB20, ZBTB47, ZBTB7A, ZCCHC12, ZCCHC18, ZCCHC24, ZCRB1, ZDHHC22, ZDHHC9, ZEB2, ZFP92, ZFPM1, ZFR2, ZFY, ZG16B, ZMAT3, ZMYND11, ZNF134, ZNF350, ZNF395, ZNF460, ZNF467, ZNF503, ZNF512B, ZNF521, ZNF552, ZNF580, ZNF613, ZNF628, ZNF69, ZNF703, ZNF761, ZNF771, ZNF8, ZNF853, ZNF90, ZNRF1, ZRSR2, ZSCAN18
